Source: Rummagene, which extracts columns of genes from supplementary tables. Genes are given as human symbols even where the study used another organism, and not in the table's order.

Genes (9): SOX9, ACVR1B, NLK, FABP4, APC, HOXA2, HDAC4, BMP2K, DKK1
Column: CG-16-441.nxml--Target_Gene
Caption: **1**  Summary of microRNAs which stimulate bone formation. *; putative target geneNLKaxin2BMPR2*PPARγ, Bambi, Crim1Spry1APCosteonectin, ACVR2A, CTNNBIP, DUSP2, HDAC4, TGFβ3CAMTA1*, CXCL12*, ITGB1*, FLT1*FABP4CAMTA1*, CD44*, GDF6*, PDGFRA*, COL9A3*SOX9ACVR1BDKK2, SFRP2, SOSTDKK1BMP2KHDAC4HOXA2

Paper: PMC4765532
